Paper: PMC9558124
Source: Rummagene, which extracts columns of genes from supplementary tables. Genes are given as human symbols even where the study used another organism, and not in the table's order.

Column: Table2.XLSX-a-Unnamed_1
Caption: Click here for additional data file
Genes (148): ACTN4, ADH5, AHSA1, AKR1B1, ALDOA, ANXA11, ANXA5, ANXA6, ANXA7, ARHGDIA, ARMC6, ATIC, CA2, CACYBP, CALD1, CARHSP1, CBR1, CCDC6, CCT2, CCT3, CCT5, CCT6A, CCT7, CCT8, CDV3, CFL1, CHORDC1, CKB, CLIC1, CLIC4, CLNS1A, CMPK1, CSDE1, CTNNA1, CTPS1, CTTN, DHFR, DNAJA1, DNAJA2, DNAJC7, DUSP12, DYNC1LI1, EEF1B2, EEF1D, EEF2, EIF2S2, EIF3G, EIF4B, EIF4G1, ENO1, ENO2, EPRS1, ESD, FASN, FKBP4, FLNA, G3BP1, GAPDH, GART, GCC2, GLOD4, GLRX3, GSPT1, GSR, HDLBP, HOOK1, HPRT1, HSP90AA1, HSP90AB1, HSPA4, HSPH1, IFT74, IMPDH2, IPO4, ITPK1, KIF5B, KLC1, KPNA2, KPNB1, MAP4, MTHFD1, NAP1L1, NEFM, NUDC, NUDT5, OLA1, PAFAH1B2, PCBP1, PCBP2, PCNA, PDCD5, PDLIM1, PEBP1, PFDN2, PFDN5, PFDN6, PGK1, PGM3, PHGDH, PITPNB, PKM, PLS3, PNP, PPA1, PPIA, PPID, PRDX1, PRDX2, PRDX6, PSMA5, PXN, RAN, RANGAP1, RBBP4, RBBP7, RNF214, RNH1, RUVBL1, RUVBL2, SND1, SNX5, SPTAN1, STIP1, STRAP, STUB1, SUGT1, TAGLN2, TARS1, TATDN1, TBCE, TCP1, TLN1, TPM3, TPT1, TTC1, TUBB, TXLNA, UBA1, UCHL1, UCHL3, UMPS, UPF1, VBP1, VCL, VCP, YARS1, YWHAZ, ZNF598

Column: Table2.XLSX-b-Gene_names
Caption: Click here for additional data file
Genes (81): ACTN4, ADH5, AHSA1, AKR1B1, ALDOA, ANXA11, ANXA5, ANXA7, ARMC6, ATIC, CA2, CACYBP, CCDC6, CCT2, CCT3, CCT5, CCT6A, CCT7, CFL1, CHORDC1, CKB, CLIC4, CTPS1, CTTN, DHFR, DNAJC7, EEF1B2, EEF1D, EEF2, EIF4B, ENO1, EPRS1, ESD, FASN, FKBP4, G3BP1, GART, GCC2, GLOD4, GLRX3, GSR, HDLBP, HPRT1, HSPA4, HSPH1, IGF2BP1, IMPDH2, IPO4, KIF5B, LDHA, MAP4, MTHFD1, NAP1L1, NEFM, NUDC, PA2G4, PARK7, PCBP2, PFN1, PGK1, PGM3, PKM, PLS3, PPA1, PPIA, PRDX1, PRDX6, RANBP1, RANGAP1, RNH1, RUVBL2, STIP1, STRAP, TAGLN2, TPM3, TUBB, UBA1, UCHL1, UPF1, YARS1, YWHAZ

Column: Table1.XLSX-a-Gene_name
Caption: Click here for additional data file
Genes (263): ACSL3, ALYREF, ARL6IP4, ATP1A1, ATP2A2, ATP5F1A, ATP5F1B, ATP5F1C, BAZ1B, BCAP31, BCLAF1, BRIX1, C1QBP, CANX, CCT3, CCT8, CD28, CDC42, CHTOP, CISD2, CKAP4, COMT, COX4I1, CYB5R3, DDOST, DDRGK1, DDX18, DDX21, DDX39B, DDX5, DHX9, DNAJA1, DSG1, DSP, EEF1G, EMD, EPB41L2, ESYT1, FBL, FTSJ3, GAPDH, GNG10, GNG12, GNG4, GNG5, GOLGB1, GTPBP4, H1-0, H1-10, H1-2, H1-3, H3-7, H4C1, HACD3, HM13, HMGA1, HMGB2, HMGN1, HMOX2, HNRNPA2B1, HNRNPA3, HNRNPAB, HNRNPD, HNRNPDL, HNRNPK, HNRNPL, HNRNPR, HNRNPU, HP1BP3, HRNR, HSD17B12, HSP90AA1, HSP90AB1, HSP90B1, HSPA5, HSPA9, HSPD1, HSPE1, ILF2, ILF3, JUP, KPNA2, KRT1, KRT10, KRT14, KRT16, KRT2, KRT5, KRT9, KTN1, LBR, LDHB, LMNA, LMNB1, LMNB2, LRRC59, MACROH2A1, MACROH2A2, MARCKS, MARCKSL1, MBOAT7, MCCC1, MDH2, MRPS14, MRTO4, MT-CO2, MTA2, MTDH, MYBBP1A, NEFM, NIFK, NOLC1, NONO, NOP2, NOP56, NOP58, NPM1, NSDHL, NUCLEOLIN, NUP43, PARP1, PC, PCCA, PDIA3, PES1, PEX19, PGRMC1, PGRMC2, PHB1, PHB2, PNN, POR, PPIB, PRDX3, PRKDC, PRPF8, PRSS1, PTBP1, RAB10, RAB14, RAB21, RAB5C, RAB7A, RAB9A, RBM34, RBM39, RDH11, RNPS1, RP2, RPF2, RPL10, RPL10A, RPL12, RPL13, RPL14, RPL15, RPL18, RPL18A, RPL19, RPL21, RPL22, RPL23, RPL23A, RPL24, RPL26, RPL27, RPL27A, RPL28, RPL3, RPL30, RPL31, RPL32, RPL34, RPL35, RPL35A, RPL37A, RPL4, RPL5, RPL6, RPL7, RPL7A, RPL7L1, RPL8, RPL9, RPLP2, RPN1, RPN2, RPS11, RPS13, RPS15A, RPS17, RPS18, RPS19, RPS2, RPS20, RPS23, RPS24, RPS25, RPS27, RPS3, RPS3A, RPS4X, RPS5, RPS6, RPS7, RPS8, RPS9, RPSA, RRP1B, RRS1, RSL1D1, S100A11, SARNP, SEC11A, SEC22B, SERBP1, SFPQ, SFXN1, SLC16A1, SLC1A5, SLC25A11, SLC25A3, SLC25A5, SLC3A2, SLC7A5, SMARCA5, SNRNP70, SNRPD1, SNRPD2, SRP14, SRPRB, SRSF1, SRSF3, SRSF7, STX12, STXBP3, SYNCRIP, TBCA, TBL2, TECR, TEX264, THRAP3, TMPO, TMX1, TMX4, TOP1, TOP2A, TPI1, TRAP1, TUFM, U2AF2, UBXN4, USO1, VAPA, VAPB, VDAC1, VDAC2, VIM, VTI1B, XRCC6, YBX1, YWHAE, YWHAQ

Column: Table1.XLSX-b-Gene_name
Caption: Click here for additional data file
Genes (586): AARS1, AASDHPPT, ABRACL, ACLY, ACOT7, ACP1, ACTN4, ACTR1A, ADH5, ADRM1, ADSS2, AHNAK, AHSA1, AIMP1, AIP, AK1, AKAP12, AKR1B1, ALDOA, ANKLE2, ANXA11, ANXA4, ANXA5, ANXA6, ANXA7, APRT, ARCN1, ARHGAP17, ARHGDIA, ARL3, ATIC, ATP1A1, ATP2A2, ATP5F1B, ATXN10, ATXN2, ATXN2L, BAG3, BAG5, BCAP31, BICD2, BLVRB, C1QBP, CA2, CACYBP, CAD, CALD1, CANX, CAP1, CAPN1, CAPZA1, CARHSP1, CAST, CBR1, CCDC124, CCDC43, CCDC50, CCDC6, CCT2, CCT3, CCT4, CCT5, CCT6A, CCT7, CCT8, CD28, CD2AP, CDC37, CDC42, CDV3, CEP170, CEP41, CETN2, CFAP298, CFL1, CFL2, CHAC2, CHMP1A, CHMP2B, CHMP4B, CHORDC1, CIAPIN1, CKAP5, CKB, CLIC1, CLIC4, CLIP1, CLNS1A, CLTC, CMPK1, CNBP, CNN2, CNN3, CNOT1, COMT, COPE, CORO1C, COX4I1, CRABP2, CRYZL1, CSDE1, CSE1L, CSK, CTNNA1, CTNND1, CTPS1, CTTN, CUTA, DBI, DBNL, DCTN2, DDAH1, DDI2, DDRGK1, DDX1, DDX17, DENR, DFFA, DHFR, DNAJA1, DNAJA2, DNAJB1, DNAJB6, DNAJC7, DOHH, DPYSL2, DSG1, DSP, DSTN, DUSP12, DUSP3, DUT, DYNC1H1, DYNC1I2, DYNC1LI1, DYNC1LI2, EDC3, EDF1, EEA1, EEF1A2, EEF1B2, EEF1D, EEF1G, EEF2, EFHD2, EHD1, EIF1, EIF2S1, EIF2S2, EIF3E, EIF3G, EIF3I, EIF3J, EIF4B, EIF4G2, EIF4H, EIF6, ENAH, ENO1, ENO2, ENSA, EPRS1, EPS15L1, ERC1, ESD, EXOC7, EXOSC2, EZR, FABP5, FASN, FEN1, FH, FHL1, FKBP1A, FKBP3, FKBP4, FLNA, FSCN1, FTO, FUS, G3BP1, G3BP2, GALK1, GAPDH, GART, GCC2, GDI2, GIGYF2, GIPC1, GLO1, GLRX3, GMEB2, GMPS, GOLGA3, GOLGA4, GOT1, GPI, GRHPR, GRIPAP1, GRWD1, GSPT1, GSR, GSTO1, GSTP1, H4C1, HDGF, HDLBP, HINT1, HMBS, HMGCS1, HMGN5, HNRNPA2B1, HNRNPA3, HNRNPAB, HNRNPD, HNRNPDL, HNRNPF, HNRNPK, HNRNPR, HNRNPU, HOMER1, HOOK1, HOOK3, HPRT1, HRNR, HSP90AA1, HSP90AB1, HSPA14, HSPA4, HSPA4L, HSPA5, HSPB1, HSPD1, HSPH1, HTATSF1, IDE, IDH1, IFT74, IGF2BP1, IGF2BP3, ILF3, ILK, IMPDH2, IPO4, IPO5, IRS4, ITPA, ITPK1, JPT1, JUP, KCTD12, KHSRP, KIF5B, KLC1, KPNA2, KPNB1, KRT1, KRT10, KRT14, KRT16, KRT2, KRT5, KRT9, KTN1, LARP4, LARP4B, LARS1, LDHA, LDHB, LIMS1, LMNB1, LRRC59, LRRFIP1, LSM5, LTA4H, LZTFL1, MAP2K1, MAP2K2, MAP4, MAPK1, MAPRE1, MARCKS, MAT2A, MCCC1, MCM6, MDH1, MDH2, METAP1, MIF, MOCS2, MPP1, MSI1, MSI2, MSN, MTA2, MTAP, MTHFD1, MTPN, MYH10, MYH9, NAA10, NACA, NAMPT, NAP1L4, NASP, NDRG3, NEFM, NHERF1, NOB1, NONO, NPEPPS, NPM1, NSFL1C, NUCLEOLIN, NUDC, NUDCD3, NUDT5, NUP43, NUP62, OLA1, PA2G4, PAFAH1B1, PAFAH1B2, PAICS, PAK2, PARK7, PARP1, PC, PCBP1, PCBP2, PCCA, PCMT1, PCNA, PCNP, PDAP1, PDCD10, PDCD2L, PDCD5, PDCD6IP, PDCL3, PDIA4, PDIA6, PDLIM1, PDLIM7, PEA15, PEBP1, PEX19, PFDN1, PFDN2, PFDN4, PFDN5, PFDN6, PFN1, PGD, PGK1, PGLS, PGM1, PGM3, PGRMC1, PHB2, PHGDH, PHPT1, PIN4, PITPNA, PITPNB, PKM, PLIN3, PLPBP, PLS3, PNP, POLE3, PPA1, PPIA, PPID, PPIH, PPP1R12A, PPP1R7, PPP2R1A, PPP5C, PRDX1, PRDX2, PRDX3, PRDX6, PRPF19, PRRC2C, PRSS1, PSAT1, PSMA4, PSMA5, PSMC1, PSMC2, PSMC4, PSMC5, PSMD1, PSMD10, PSMD4, PSME1, PTBP1, PTGES3, PTMA, PXN, RAB14, RAB5C, RAB7A, RAB9A, RACK1, RAD23B, RAN, RANBP1, RANBP2, RANGAP1, RARS1, RBBP4, RBBP7, RLIG1, RNF214, RNH1, RPAP3, RPL10, RPL10A, RPL11, RPL12, RPL13, RPL14, RPL18A, RPL19, RPL22, RPL23, RPL23A, RPL24, RPL27, RPL28, RPL3, RPL30, RPL31, RPL35A, RPL36, RPL4, RPL6, RPL7, RPL7A, RPL8, RPL9, RPLP1, RPLP2, RPS12, RPS13, RPS17, RPS18, RPS19, RPS2, RPS23, RPS24, RPS25, RPS3, RPS3A, RPS4X, RPS7, RPS8, RPS9, RPSA, RRBP1, RTN4, RTRAF, RUVBL1, RUVBL2, S100A11, SBDS, SDCBP, SERBP1, SF1, SF3A1, SFPQ, SGTA, SH3GL1, SH3GLB1, SH3GLB2, SKP1, SLC25A5, SMS, SMU1, SND1, SNX2, SNX5, SNX6, SOD1, SPAG5, SPAG9, SPART, SPTAN1, SRI, SRM, SRP14, SRP54, SRP9, SRRM2, SRSF1, SSB, STAM, STAU1, STAU2, STIP1, STK26, STMN1, STRAP, STUB1, STX8, SUB1, SUGT1, SUPT4H1, SYAP1, SYNCRIP, TAF15, TAGLN2, TARS1, TATDN1, TBCA, TBCB, TBCC, TBCE, TCEA1, TCP1, TES, THOC3, TKT, TLN1, TMPO, TOMM34, TOMM70, TPI1, TPM4, TPR, TPT1, TRIM28, TRIP10, TSG101, TTC1, TTC4, TTN, TUBB, TWF2, TXLNA, TXLNG, TXN, TXNDC17, TXNDC9, U2AF2, UBA1, UBA6, UBE2C, UBE2K, UBE2L3, UBE2M, UBL5, UBXN1, UCHL1, UCHL3, UMPS, UNC45A, UPF1, USO1, USP5, VBP1, VCL, VCP, VDAC2, VIM, VPS35, VPS4B, VTA1, VTI1B, WARS1, XRCC6, YARS1, YBX1, YTHDF2, YWHAB, YWHAE, YWHAH, YWHAQ, YWHAZ, ZC3H15, ZNF598, ZPR1, ZRANB2, ZYX

Column: Table1.XLSX-c-Gene_name
Caption: Click here for additional data file
Genes (452): AARS1, ABCF1, ABRACL, ACLY, ACP1, ACTN4, ACTR1A, ADH5, AHCY, AHSA1, AKAP12, AKR1B1, ALDOA, ALYREF, ANP32A, ANXA11, ANXA5, ANXA6, ANXA7, APRT, ARCN1, ARHGDIA, ARL3, ARPC3, ATIC, ATP5F1A, ATP5F1B, ATXN10, ATXN2L, BCAP31, BLVRB, BRD2, C1QBP, CA2, CACYBP, CAD, CALD1, CALR, CANX, CAP1, CAPN1, CAPRIN1, CAPZA1, CARHSP1, CAST, CBR1, CCDC124, CCDC6, CCT2, CCT3, CCT4, CCT5, CCT6A, CCT7, CCT8, CDV3, CFL1, CHORDC1, CIAPIN1, CKAP5, CKB, CLIC1, CLIC4, CLNS1A, CLTC, CMPK1, CNBP, CNN3, COX4I1, CRABP2, CSDE1, CTNNA1, CTPS1, CTTN, CYCS, DCTN2, DDAH1, DDX21, DDX39B, DENR, DFFA, DHFR, DHX9, DNAJA1, DNAJA2, DNAJC7, DSP, DSTN, DUSP12, DYNC1I2, DYNC1LI1, DYNC1LI2, EEA1, EEF1B2, EEF1D, EEF1G, EEF2, EIF1, EIF2S1, EIF2S2, EIF3E, EIF3I, EIF4B, EIF4H, EIF6, ENAH, ENO1, ENO2, ENSA, EPRS1, EPS15L1, ESD, EZR, FABP5, FASN, FBL, FEN1, FH, FHL1, FKBP1A, FKBP3, FKBP4, FLNA, FTO, G3BP1, G3BP2, GANAB, GAPDH, GART, GATD3, GCC2, GDI2, GIGYF2, GLO1, GLRX3, GOLGA4, GOT1, GPI, GRIPAP1, GSPT1, GSR, GSTO1, GSTP1, H1-0, H4C1, HDGF, HDLBP, HINT1, HMGB2, HMGCS1, HNRNPA2B1, HNRNPA3, HNRNPAB, HNRNPD, HNRNPDL, HNRNPF, HNRNPK, HNRNPM, HNRNPR, HNRNPU, HOOK1, HPRT1, HSP90AA1, HSP90AB1, HSP90B1, HSPA4, HSPA4L, HSPA5, HSPA8, HSPA9, HSPD1, HSPE1, HSPH1, IDH1, IFT74, IGF2BP1, IMPDH2, IPO4, IPO5, ITPK1, JPT1, KCTD12, KHSRP, KIF5B, KLC1, KPNA2, KPNB1, KRT1, KRT10, KRT14, KRT16, KRT2, KRT9, KTN1, LARS1, LDHA, LDHB, LMNB1, LMNB2, LRRC59, LRRFIP1, LZTFL1, MAP2K2, MAP4, MAPRE1, MARCKS, MCCC1, MDH1, MDH2, METAP1, MIF, MOCS2, MTA2, MTAP, MTHFD1, MTPN, MYL6, NAA10, NACA, NAP1L4, NASP, NEFM, NHERF1, NOB1, NONO, NPM1, NUCLEOLIN, NUDC, NUDT5, NUP43, OLA1, P4HB, PA2G4, PAFAH1B2, PAICS, PAK2, PARK7, PARP1, PC, PCBP1, PCBP2, PCCA, PCMT1, PCNA, PDAP1, PDCD2L, PDCD5, PDCD6IP, PDIA3, PDIA4, PDIA6, PDLIM1, PEA15, PEBP1, PEX19, PFDN1, PFDN2, PFDN4, PFDN5, PFDN6, PFN1, PGD, PGK1, PGM1, PGM3, PGRMC1, PHB1, PHB2, PHGDH, PHPT1, PITPNB, PKM, PLPBP, PLS3, PNP, PPA1, PPIA, PPIB, PPP2R1A, PRDX1, PRDX2, PRDX3, PRDX6, PRKAR2A, PRRC2C, PRSS1, PSAT1, PSMA1, PSMA5, PSMD10, PTBP1, PTGES3, PTMA, PXN, RAB7A, RAB9A, RACK1, RAD23B, RAN, RANBP1, RANGAP1, RBBP4, RBBP7, RNH1, RPAP3, RPL10, RPL10A, RPL11, RPL12, RPL13, RPL14, RPL15, RPL18, RPL18A, RPL19, RPL21, RPL22, RPL23, RPL23A, RPL24, RPL27, RPL27A, RPL28, RPL3, RPL30, RPL31, RPL32, RPL34, RPL35, RPL35A, RPL36, RPL4, RPL5, RPL6, RPL7, RPL7A, RPL8, RPL9, RPLP1, RPLP2, RPN1, RPS11, RPS12, RPS13, RPS14, RPS15A, RPS17, RPS18, RPS19, RPS2, RPS20, RPS21, RPS23, RPS24, RPS25, RPS27, RPS28, RPS3, RPS3A, RPS4X, RPS5, RPS6, RPS7, RPS8, RPS9, RPSA, RRBP1, RTRAF, RUVBL1, RUVBL2, S100A11, SEC61B, SERBP1, SFPQ, SH3BGRL, SHISA7, SLC25A5, SMS, SND1, SNRPD1, SNRPD2, SNRPD3, SNRPF, SNX5, SOD1, SPAG9, SPTAN1, SRP14, SRP9, SRRM2, SRSF1, SSB, STAU2, STIP1, STMN1, STRAP, STUB1, SUGT1, SYAP1, SYNCRIP, TAGLN2, TALDO1, TARS1, TATDN1, TBCA, TBCE, TCP1, TKT, TLN1, TMPO, TOMM34, TPI1, TPM4, TPT1, TSG101, TTC1, TUBB, TUFM, TXLNA, TXLNG, TXN, TXNDC17, UBA1, UBE2K, UBE2M, UBXN1, UCHL1, UCHL3, UMPS, UPF1, USO1, VBP1, VCL, VCP, VDAC1, VDAC2, VIM, VPS35, VTI1B, XRCC6, YARS1, YBX1, YBX3, YTHDF2, YWHAB, YWHAE, YWHAG, YWHAH, YWHAQ, YWHAZ, ZNF598, ZRANB2
